Source: Rummagene, which extracts columns of genes from supplementary tables. Genes are given as human symbols even where the study used another organism, and not in the table's order.

Genes (5): RPL35, RPL8, RPLP0, RPS12, RPS16
Column: BMRI2022-1806427.nxml--Hub_gene
Caption: selected. After studying the Enrichr platform DSigDB database, we obtained the possible drug candidates (**Table 5**)  Candidate drug compounds for COVID-19 and COPDRPS12PKLRRPL18APL18A/RPS12RPS16/RPL18A/RPLP0/RPL8MRPS9

Paper: PMC9211381
